Paper: PMC9357445
Source: Rummagene, which extracts columns of genes from supplementary tables. Genes are given as human symbols even where the study used another organism, and not in the table's order.

Column: main.nxml--Hub_gene
Caption: RIOK3 and PRPF31 genes, whereas only ZINC CTD 00007011 was for FOXN2 and RIOK3 (**Table 3**)  Predictive drug compounds based on the targeting RIOK3, FOXN2, & PRPF31 genesRIOK3; PRPF31RIOK3PRPF31FOXN2RIOK3; FOXN2
Genes (5): FOXN2, PRPF31, UBC, HNF4A, RIOK3
